Paper: PMC5177880
Source: Rummagene, which extracts columns of genes from supplementary tables. Genes are given as human symbols even where the study used another organism, and not in the table's order.

Column: srep39493.nxml--Gene_symbol
Caption: (less efficient) and LRFI (more efficient) groups, with 73 of these being annotated genes (**Table 2**)  Differentially expressed genes in the Longissimus thoracis muscle of high- and low- residual feed intake Nelore steersACSM1ACTC1AGTPBP1ARID5BARRDC3ATF3B3GALTLBDH1BLA-DQBBTG2C3CASQ2CD109CD209CHRNDCISHCOL14A1COL6A6COQ10BCYP1A1CYP1B1EBF1EFEMP1EGR1EIF4EBP1EMILIN2ENAHF13A1FSTL1GAS7GFPT2GSTP1HOXC10IER5IFI6KERAKIAA1551LIMK1LOC100300305LOC100335754LOC100336823LOC100848726LOC100848909LOC782776LOC787803LYVE1MDM4MEDAGMPZMYCMYL3NDUFS7NINNOVNR4A2OTUD1PARP2PI15PKHD1L1RIF1RN18S1RN28S1RN5-8S1RSPO2SBK2SLC26A2TGFBR3THBS3TIPARPTNMDUCHL1WDR74
Genes (60): BDH1, NR4A2, MPZ, EMILIN2, TGFBR3, SBK2, IER5, EFEMP1, COQ10B, RIF1, F13A1, OTUD1, WDR74, LIMK1, C3, UCHL1, MEDAG, HOXC10, IFI6, B3GLCT, EIF4EBP1, MDM4, EGR1, AGTPBP1, TIPARP, COL6A6, MYC, ATF3, KERA, RSPO2, CISH, RESF1, ARID5B, SLC26A2, MYL3, CASQ2, COL14A1, BTG2, THBS3, ACSM1, CHRND, PARP2, ACTC1, CD109, NDUFS7, ARRDC3, CYP1A1, TNMD, NIN, PKHD1L1, LYVE1, EBF1, GAS7, PI15, GSTP1, FSTL1, GFPT2, CD209, CYP1B1, ENAH
